Paper: PMC5817168
Source: Rummagene, which extracts columns of genes from supplementary tables. Genes are given as human symbols even where the study used another organism, and not in the table's order.

Column: IJBMS-21-253.nxml--Target
Caption: using a 48 well StepOne Real-Time PCR Systems (Applied Biosystems, USA) and specific primers (**Table 1**)  Primers used in quantitative reverse transcription polymerase chain reaction (qRT-PCR) and amplicon sizes (bp: base pair)BAXcaspase-3c-MYCGAPDHLC3VEGF
Genes (5): VEGFA MAP1LC3A GAPDH CASP3 BAX
